Source: Rummagene, which extracts columns of genes from supplementary tables. Genes are given as human symbols even where the study used another organism, and not in the table's order.

Genes (448): A4GALT, ABCC3, ABCE1, ABL1, ABT1, ACOT8, ACTL6A, ADAMTS14, ADGRA2, AGBL4, AGK, AGO2, AKAP10, AKNA, ALDH2, AMIGO2, AMY2B, ANAPC15, ANGPTL7, ANKAR, AP5Z1, APBB3, ARHGAP12, ARID2, ARMCX2, ARPC5, ARPIN-AP3S2, ASAH1, ATAD3C, ATG3, ATP10D, ATP5MF, ATP5PD, ATP6V0B, ATPAF1, ATXN7L3, B3GNT9, BACE1, BAG3, BCL2L13, BMPR1A, BOLA1, BRF1, BSPRY, BTBD9, BTN2A1, BUD23, BZW2, C11orf21, C2orf42, C6orf136, CACNA1C, CAMKK2, CARD9, CARM1, CARS2, CASP4, CBLL1, CCDC102A, CCDC97, CCND2, CCR6, CCSAP, CD200R1, CD226, CD79A, CD9, CD96, CDC14A, CDCA7L, CDH2, CDK20, CDPF1, CEACAM7, CEL, CELSR2, CEP57L1, CHD9, CHN2, CHTOP, CIPC, CLCN4, CLDN18, CLDN5, CLIC3, CLK3, CLN8, CLPB, CMTM3, CNST, CNTFR, COXFA4L2, CPB1, CREBRF, CRISPLD2, CTAGE6, CTNNBL1, CTPS2, CWC22, CYP2C19, DCHS1, DDA1, DDX59, DEDD, DEF6, DEPDC7, DESI1, DGCR6, DHRS12, DHX15, DHX30, DIMT1, DLL4, DMPK, DNAJC8, DNTTIP2, DOC2A, DPEP1, DPM2, DPP8, DRC9, DTX3L, DTYMK, DUSP12, DYM, DYNC1H1, DYNC1I2, E2F3, EBP, EDN3, EHD3, EHMT2, EI24, ELP3, EML2, ENSA, ENTPD8, ERCC3, ERCC4, ERCC6L2, ETFA, EVI2B, EXOG, EYS, FAM171A1, FAM216A, FAM3D, FBP1, FBXL12, FBXO10, FBXO2, FBXO22, FLCN, FLOT2, FLT3, FLYWCH1, FNBP4, FRZB, FTSJ1, FXYD3, GABRA4, GABRB2, GAN, GDPD2, GGCX, GLT8D2, GMFG, GMPR2, GNG11, GPATCH2, GPATCH3, GPR18, GPX8, H2BC15, HACD2, HK2, HMG20B, HMGXB3, HNRNPAB, HNRNPM, HOOK1, HOXD12, HSPB6, HTRA1, ID2, IDO1, IER2, IGLL5, IL1RAPL1, IMPDH1, INSL5, IQCK, IRAK3, ITGB5, ITIH4, ITPA, JDP2, JUP, KCNB1, KCND1, KCNH3, KCNK13, KCNN3, KIAA0319L, KIAA1217, KIFC2, KIT, KLHL31, KLHL35, KRR1, LAD1, LAP3, LARP1B, LGALS1, LGALS9, LIME1, LIMS1, LMNB2, LNX2, LPAR5, LRRC8A, LRRN3, LRTOMT, LYPD5, MAPDA, MAPK8IP3, MAPK9, MARK3, MBNL1, MCFD2, MCTP2, ME3, MEGF6, METAP1D, MFAP2, MIEF1, MISFA, MLH3, MMP15, MOB3B, MON1A, MPND, MPZL1, MRFAP1, MRI1, MROH7, MRPS35, MRPS5, MTNAP1, NANOS1, NAPRT, NAT1, NBPF11, NEMP2, NF2, NPIPA1, NRIP3, NT5DC1, NUDT21, OASL, OGFRL1, OSBPL10, OSGIN2, OTULIN, PALS1, PARP3, PARP9, PATL2, PCDHB9, PCDHGA5, PCGF1, PCOLCE2, PDE6C, PDIA4, PGRMC1, PHC1, PI4K2A, PIAS1, PIAS3, PIK3CD, PJA2, PKIA, PLCB4, PLCH1, PLPP3, PMPCA, POLA2, POLDIP3, POU2F2, PPA1, PPM1N, PPP1R12C, PPP2R3C, PPRC1, PRCC, PRDX4, PROSER3, PRR5L, PRRG1, PSD3, PSMA3, PSTK, PTGDR, PTPDC1, PTPN4, PUM3, PUS7, PYCR2, R3HDM1, RAB11B, RAD54B, RAMP2, RAP2B, RASIP1, RASL12, RAVER1, RBFOX1, RBMXL1, RBP2, RELCH, RELL1, RHOF, RIMBP3, RMC1, RNF121, RNF146, RNF4, RPS16, RSRC1, S100A2, S100B, SCAMP1, SCO1, SENP8, SGK3, SKP2, SLC26A11, SLC26A6, SLC3A1, SLC51A, SLC6A19, SLC9A8, SLK, SMIM30, SMO, SNRNP48, SPAG5, SPATA31G1, SPDYE2, SPTBN5, SRPRA, ST6GALNAC1, STAR, STMN1, SUCNR1, SYTL4, TAC3, TAS1R3, TBC1D14, TBC1D3, TBL1XR1, TCAF2, TCEA3, TELO2, TEP1, TFCP2L1, TGFBR3, THAP4, THOP1, TIAM2, TIGD1, TIMM8A, TMEM116, TMEM131L, TMEM17, TMEM63A, TMEM67, TMEM8B, TMPRSS3, TMT1A, TMTC1, TPD52L2, TPSAB1, TRABD2B, TRAPPC2, TRAPPC3, TRIM37, TRIM8, TRIP12, TSLIG1, TTC21A, TTC3, TTF2, TUBGCP3, TXNDC17, U2AF1L4, UBAC1, UBE2O, UBE2R2, UBN2, UBR3, UNC13C, UNC5D, UQCC2, URGCP, USP31, USP7, UST, UTP18, VKORC1, VPS36, WDR31, WDR54, WEE1, WNT10A, WNT2B, WRAP73, XPNPEP1, XPO6, XRN2, YPEL2, YTHDC1, YY1AP1, ZBTB21, ZC2HC1A, ZC3HAV1L, ZFAND4, ZHX2, ZNF14, ZNF22, ZNF248, ZNF254, ZNF414, ZNF45, ZNF512, ZNF544, ZNF546, ZNF559, ZNF565, ZNF592, ZNF615, ZNF622, ZNF644, ZNF670, ZNF808, ZNF846, ZNF850, ZSWIM7
Column: jciinsight-9-168988-s061.xlsx-Sheet1-Gene_19

Genes (451): A1BG, ABCA3, ABLIM3, ACER2, ACP1, ADGRG5, ADH5, ADPRHL1, AMDHD1, AMT, ANKRD36, ANXA1, APOC1, ARHGEF25, ARRDC2, ATF7, ATG13, ATG7, ATG9A, ATP8B4, B3GALT2, B3GAT2, B3GLCT, BASP1, BBS4, BCR, BEND7, BICRAL, BIK, BMP4, BRCC3, BRD3OS, BTBD8, BTG3, C12orf43, C19orf25, C19orf33, C1orf74, C3orf18, C9orf152, CA5B, CALB1, CARD19, CASQ2, CAST, CASTOR1, CBFB, CBR1, CCAR1, CCAR2, CCDC92, CCNA2, CD14, CD163L1, CD209, CD244, CD3D, CDCA5, CDKL2, CDR2, CEP290, CEP41, CFLAR, CILK1, CLASP2, CLEC12A, CLPTM1L, CMTR1, CNOT7, CNPY2, CNTNAP3, CNTROB, COCH, COL15A1, CPEB2, CPSF2, CRIP2, CRMP1, CRTAP, CSAD, CSF2RB, CST7, CTNNBIP1, CTSB, CTTN, CUZD1, CXCL2, CYCS, CYP2C18, CYP4F11, DARS1, DCUN1D3, DDRGK1, DDX41, DDX55, DEF8, DENND10, DGUOK, DHRS7, DHX32, DHX34, DHX58, DOP1B, DRC12, DSN1, DUOXA2, DYNLRB1, ECT2L, EDA2R, EDEM1, EEA1, EIF3A, EIF4ENIF1, ELOVL4, EMCN, ENO2, EOLA2, ESPNL, EVL, F3, FAAP24, FAIM, FAM13A, FAM13B, FAM168A, FAM186B, FARS2, FBXL16, FICD, FKBP10, FMC1, FMO2, FNDC4, FRMD8, FUBP3, FUNDC2, GAA, GAL3ST2, GALNT10, GCNT2, GCSAM, GFPT1, GLUD1, GOLGA2, GOLGA8B, GOLIM4, GPHN, GPHRA, GPR75, GREM1, GTF2F1, GTPBP10, H2AC14, H2BC8, H3-3B, H4C13, HEBP1, HHIPL1, HIPK3, HIVEP1, HNRNPLL, HOXA1, HOXA7, HOXB6, HOXD10, HRAS, HS3ST3A1, HSF1, IGFBP7, IL1R1, IL27RA, IMMT, IMP3, INSC, IQCC, IREB2, ITGAE, JADE2, KAT8, KBTBD7, KCNJ15, KCNS2, KDM2B, KDM6A, KIAA1614, KIDINS220, KIF7, KLF5, KLRD1, KPNA6, LAMTOR1, LANCL1, LAT, LDLRAD2, LETM2, LILRA6, LINGO3, LOC128092252, LRFN4, LRRC49, LTA4H, LTC4S, MAD2L1, MADCAM1, MAP2K6, MAP4, MASP1, MBD4, MCTP1, MCTS1, MICOS10, MMADHC, MMP12, MMP7, MMS22L, MORC2, MRPS11, MSANTD4, MT1M, MTFP1, MTR, MYC, MYLIP, NAA80, NACA, NALF1, NAP1L2, NAXD, NDUFAF6, NEK11, NEURL2, NGDN, NHLRC2, NID2, NLRP2, NMI, NOC4L, NOSTRIN, NOTCH2NLR, NOVA1, NQO2, NRTN, NTN1, NTRK2, NUCB2, NUDT15, NUTF2, OSBPL9, P2RY13, P3H3, PABPN1, PAQR3, PAQR6, PCDHB12, PCDHGB7, PDAP1, PDE4A, PDPN, PDS5A, PEX13, PGM2L1, PGR, PICALM, PICK1, PITHD1, PLA2G15, PNOC, POLD1, POLR2I, POLR2J, POLR3K, POM121C, PPIG, PPM1K, PPME1, PPP1CA, PPP1R15B, PPP1R37, PPP2CA, PPP2R5B, PREX1, PRR22, PRRX1, PRSS36, PSME3IP1, PSMG1, PTK6, PTPRA, PTPRS, PTS, RAB11FIP5, RAPGEF2, RBBP8NL, RBMX, RBSN, RCC1, RCOR2, REV3L, REX1BD, RFXANK, RGPD2, RIMS1, RIPOR1, RNF112, RNF130, RNF170, RNF181, RNF39, RNPC3, RPN1, RPS26, RPS6KA4, RPS6KC1, RRAS2, RRP12, RSKR, RSL1D1, RTCA, RUFY2, RUFY3, RUNX2, SAMD4B, SAPCD2, SART3, SCIN, SCMH1, SCN9A, SCO2, SCX, SCYL3, SDF4, SELP, SEMA5A, SERP2, SGO1, SH2D1A, SH2D4A, SH3GLB2, SH3RF3, SHFL, SINHCAF, SLC14A2, SLC16A1, SLC16A12, SLC17A8, SLC20A1, SLC22A1, SLC25A46, SLC26A7, SLC2A13, SLC2A5, SLC2A8, SLC30A5, SLC35E3, SLC6A15, SLC71A1, SLC8A1, SMAD7, SNRK, SNRNP35, SNTA1, SPIRE2, SPNS1, SPRYD4, SQSTM1, SRD5A3, SRL, SRPK2, SS18, SSNA1, STAG3, STAP1, STEAP2, STUB1, STXBP2, STXBP4, SUFU, SUV39H2, TAF1A, TAF7, TAF9B, TAS2R30, TBC1D3C, TBCCD1, TBK1, TCOF1, TF, THAP7, THYN1, TIGD5, TINAGL1, TINF2, TIPIN, TLCD5, TLR7, TMEM135, TMEM143, TMEM178A, TMEM208, TMEM216, TMEM218, TMX4, TNXB, TPT1, TRAF7, TRAPPC10, TSFM, TTYH2, TUBB3, TUFT1, TXLNA, TXLNG, UBA3, UBE2D3, UMODL1, UNC93B1, UPF3A, USP4, UTP15, VCF2, VPS26A, VWC2, WASHC2A, WDR72, WDR77, WLS, WNT10B, XCL1, XIAP, ZBTB1, ZBTB32, ZDHHC12, ZFYVE19, ZMYND8, ZNF107, ZNF177, ZNF18, ZNF215, ZNF273, ZNF316, ZNF488, ZNF517, ZNF572, ZNF594, ZNF627, ZNF674, ZNF699, ZNF717, ZNF785, ZNF844, ZSWIM6
Column: jciinsight-9-168988-s061.xlsx-Sheet1-Gene_20

Genes (447): AASDHPPT, ABCB8, ABCC10, ACOXL, ADAM28, ADAMTS3, AKR1B1, ALCAM, ALKBH4, AMPD3, ANKHD1-EIF4EBP3, ANKRD10, ANKRD22, ANO5, AP4E1, AQP12A, ARAP3, ARFGEF1, ARHGDIB, ARID5A, ARID5B, ARMC2, ARRDC4, AS3MT, ASPH, ATG2A, ATP10B, AURKAIP1, AVL9, BCL2L14, BET1L, BICD1, BMS1, BRMS1, C10orf88, C16orf89, C17orf58, C19orf53, C20orf144, C2CD4A, CALM3, CASD1, CBFA2T2, CCDC88A, CCL2, CCL24, CCN1, CCNB1IP1, CCNG2, CDC23, CDK5R1, CEP20, CEP97, CERKL, CES1, CFAP298-TCP10L, CFL1, CH25H, CHIC1, CHMP3, CIAO2A, CKAP5, CLIC6, CLTC, CMTM4, COPRS, COQ6, COX11, COX7C, CPEB3, CPS1, CPSF3, CR1, CSNK2B, CSTB, CTNNA3, CTNND2, CYB561D1, CYBRD1, CYGB, CYTL1, D2HGDH, DAGLA, DAPK2, DBNDD1, DCAF16, DCDC2B, DDX1, DDX6, DLGAP5, DMBT1, DNAAF4, DR1, DZIP3, E4F1, EBF1, EEF1D, EFNA4, EGLN2, EIF1AY, EIF2B4, EIF2D, ELF1, ELF3, ELMO3, ELN, EMP1, ENGASE, ENPP2, EPHB1, EPM2AIP1, EPOR, ERO1B, ERVMER34-1, EXT1, FAAP100, FAF1, FAM50B, FARSB, FBRS, FBXO46, FBXW8, FCER1G, FCRL1, FCRLB, FDPS, FGD4, FGF11, FGF12, FIBP, FKBP6, FNDC3A, FYB1, GALNTL6, GBP3, GCC2, GID8, GLB1, GLI1, GLI4, GLS2, GPATCH11, GPBP1L1, GPR135, GPR160, GRB7, GRIN3A, GZMB, H2BC14, H2BC4, HACD4, HARS1, HAVCR1, HEXD, HIC1, HIPK2, HMGXB4, HNRNPH1, HR, IFT27, IFT80, IGF1, IGSF1, IL17RA, IL17RD, IL3RA, INCA1, INO80D, INTS2, ITIH3, KANK4, KDSR, KIF18B, KLF15, KLRC2, KPNA4, L2HGDH, LACTB2, LANCL3, LAX1, LCLAT1, LCOR, LDLRAD4, LOXL1, LPP, LRMDA, LRRC23, LRRC37A2, LRRC53, LY96, LYPLAL1, LYST, MAK, MAN1A2, MAP3K12, MAP3K20, MAPRE1, MATCAP2, MECR, MED14, MET, METAP1, MFN1, MGAT2, MIB2, MKRN3, MMD, MOB3A, MSI2, MT1H, MTHFS, MTREX, MTUS1, MUSK, NAA20, NAA38, NAPA, NCAPH2, NCS1, NDUFB10, NECAB3, NECAP1, NECAP2, NECTIN2, NFKB1, NINL, NIPBL, NIPSNAP3B, NKAPD1, NKX2-2, NOSIP, NOTCH2NLB, NPIPA6, NRF1, NTMT1, NUBP2, NUDT12, NUDT5, NUP153, NXT1, OPTN, ORMDL1, P4HA1, PALMD, PAM, PARN, PARP15, PARP6, PC, PCDH12, PCDHA5, PCDHGB3, PDIA6, PEX26, PHEX, PI4KA, PIK3R6, PKMYT1, PKN2, PLEKHA5, PLEKHH1, PMF1-BGLAP, PNMA2, PNPLA8, POGLUT3, POU2AF1, PPAN, PPARGC1B, PPP1CB, PPP3CC, PPP5C, PRADC1, PRDM1, PRKAG1, PRKAR1B, PRKCA, PSD4, PSMC3, PSMD6, PTCH1, PTDSS1, PTPN21, PTPRO, PTPRT, PTRH1, RAB11FIP2, RAB24, RAB3GAP1, RAB7A, RAB9A, RAD9B, RAP1GAP, RASSF7, RBAK, RBM12, RBM14-RBM4, RELB, REM2, RFLNA, RHBDD1, RHOC, RIBC2, RIMS2, RNASE4, RNASE6, RNASEH1, RNF14, RNF227, RNF34, RNF8, ROGDI, RPE, RPS17, RPS20, RPUSD2, RRAGC, SACM1L, SAP30, SCAND3, SCAP, SCARA3, SCEL, SCT, SCYL1, SELE, SEMA7A, SHD, SHKBP1, SIGMAR1, SLC13A4, SLC16A14, SLC1A1, SLC25A5, SLC35A4, SLC35D1, SLC44A5, SLC4A2, SLC75A1, SLC7A5, SLC8B1, SLC9A7, SMAP1, SMC4, SMPD3, SNW1, SNX21, SORD, SOX10, SPIN3, SSB, SSTR3, ST6GAL1, ST8SIA5, STK10, STK33, STRBP, STX12, STX4, STX6, SUGT1, SUPT4H1, SUV39H1, SYNRG, TAF8, TAX1BP3, TBC1D10C, TBC1D5, TBP, TBX19, TENT5C, TFPT, THAP1, THRA, TIFA, TIMM10B, TM4SF18, TMC6, TMED3, TMEM106C, TMEM177, TMEM204, TMEM255A, TMEM82, TMEM87A, TMEM92, TMOD1, TMPRSS4, TMTC2, TMTC3, TNFRSF14, TNFSF10, TNIP2, TNPO1, TOP1MT, TOX4, TP53TG5, TPBG, TPI1, TPK1, TRAPPC2L, TRIM10, TRPA1, TRPC4, TSLIG3B, TSPAN14, TSPAN6, TSPYL2, TTI2, TUB, TUT1, TXK, UAP1L1, UBQLN1, UGT2B17, UMAD1, UPB1, UTP3, VHL, VMAC, VPS26C, VPS41, VPS45, WAPL, WASF2, WBP11, WDR26, WIPF2, WIPF3, WWC3, YBX3, YTHDF3, YWHAB, ZBTB40, ZFAND2B, ZFX, ZNF260, ZNF268, ZNF283, ZNF337, ZNF33A, ZNF341, ZNF470, ZNF625, ZNF746, ZNF773, ZNF83, ZSCAN9
Column: jciinsight-9-168988-s061.xlsx-Sheet1-Gene_21

Genes (447): AAR2, ABCA12, ABCA8, ABCB1, ABHD14A, ACOX1, ACSL5, ACSS3, ADGRL4, ADO, ADSS1, AFAP1L1, AFDN, AGXT, AIMP1, AKAP5, ALG2, AMPD2, ANAPC5, ANK3, ANKRD34A, ANKRD49, ANO1, AP1M2, APLP2, APOBEC3A, ARHGAP29, ARHGAP35, ARHGEF15, ARHGEF35, ARMCX5, ARSI, ASB6, ASNSD1, AVEN, AVIL, BATF, BCL9L, BEAN1, BIRC2, BMAL1, BOK, BTBD19, BTBD3, BYSL, C12orf60, C12orf76, C1QTNF9, C4orf33, C4orf50, CA14, CA8, CABLES1, CADM4, CAMK1, CAPN2, CAPN8, CARMIL1, CASP2, CAV2, CBX3, CCDC187, CCDC40, CCNYL1, CCR2, CCZ1B, CD36, CDC16, CDC6, CDCA2, CDHR5, CDK13, CDON, CENPB, CERS6, CFAP20, CHCHD4, CHM, CHN1, CHN2, CHPT1, CHRDL1, CHRNA2, CIART, CISD2, CLK4, CLMP, COA6, COA8, COG3, COL4A3, CPNE8, CPSF1, CRACD, CRAMP1, CRTC2, CTSG, CTSV, CWC15, CYC1, CYP26B1, CYS1, CYSTM1, DBNDD2, DCAF17, DCN, DDX24, DDX27, DDX52, DGKE, DHRS4L2, DLAT, DMRTA1, DNALI1, DPP3, DRG1, DSE, DTL, DUS2, DUSP6, DYNLT5, EBI3, EDAR, EDN2, EGR2, EHHADH, EIF2B2, EP400, EPHA4, EPOP, EPRS1, EYA1, FAAH2, FAM161A, FAM169A, FAM20A, FAM53A, FAN1, FANCC, FERRY3, FGF13, FHOD3, FJX1, FKBP11, FMN2, FNDC1, FOXH1, FRAS1, FRMPD3, FSTL1, FUT1, GALNT17, GARRE1, GBA1, GBF1, GFER, GFUS, GIN1, GLCCI1, GLT8D1, GPA33, GPN1, GPR162, GPR173, GTF2IRD1, GYG1, H2AC6, H3-3A, H4C9, HAGHL, HAUS2, HCST, HDIP1, HEATR5B, HEBP2, HIC2, HIP1R, HLA-B, HMCN1, HMGN5, HOMER2, HPS5, IGF2BP2, IGSF9B, IMMP1L, INSM1, INSYN2A, INTS1, ISLR, ITGA6, JCHAIN, JPH2, KANK1, KANSL2, KDM3A, KIF26A, KLC4, KLHL14, KLHL34, KLK1, KTN1, LBH, LDOC1, LENG1, LGALS3BP, LGMN, LILRA1, LIMK1, LLGL1, LMAN2, LOXL4, LPXN, LRP6, LRRN4CL, LTBP1, MAFB, MAGT1, MAML2, MANBAL, MAP4K2, MAPK3, MBLAC2, MBNL3, MFAP1, MGAT5, MGMT, MGP, MICALL1, MIMS2, MLLT6, MLXIP, MPV17, MRPL18, MRPL42, MRPS2, MRPS23, MRPS24, MRPS28, MSC, MSH5, MSR1, MTCH1, MVD, MXI1, MYL12A, MYL12B, MYO1C, NAV3, NCEH1, NDFIP2, NDST3, NDUFAF2, NDUFS2, NEK4, NFKBIE, NGRN, NIBAN2, NKRF, NLN, NLRP7, NMRAL1, NOP14, NPAT, NPSR1, NR1D2, NR1H3, NRK, NRP1, NSUN4, NUDT19, NUP160, NXPE4, OAT, ODR4, OR6A2, OSBPL5, OSR1, OSTF1, OXSR1, PABIR1, PAK4, PARP14, PARP16, PCDH19, PCDHB2, PCDHGB4, PCM1, PDK2, PDXK, PFKFB4, PI16, PIGL, PIM3, PIP4K2C, PITPNC1, PKP2, PLA2G2D, PLAAT2, PODXL2, POLE4, POLR1B, POLR3A, POLR3B, PPIB, PPIF, PPP1R9A, PRH1, PROCR, PRR13, PRR5, PSD, PSMB8, PTAFR, PTEN, PWP2, PYROXD1, RAB11FIP3, RAB26, RAB28, RAB6B, RAB8B, RASGRP2, RASSF4, RBM22, RBP7, RET, RETREG3, RFESD, RGS19, RHD, RICTOR, RNF113A, RNF139, ROR1, RPA2, RPGRIP1, RPGRIP1L, RPL13A, RPL32, RPP40, RSPRY1, RUSF1, RUVBL2, S1PR2, SAMD14, SCRIB, SELENOH, SERBP1, SERPINB6, SGCE, SH2B1, SH3BP5, SH3D19, SH3KBP1, SIK1, SLAMF6, SLC15A1, SLC25A4, SLC25A45, SLC25A53, SLC28A3, SMARCD3, SMG7, SMN1, SNRNP70, SORBS2, SOSTDC1, SPART, SPECC1L, SPOUT1, SSTR1, ST6GALNAC6, ST8SIA4, STIP1, STMP1, STX11, SULT1B1, SULT1C3, SULT2A1, TAF5L, TAFA5, TANGO6, TAS2R46, TBC1D22A, TCEAL3, TCFL5, TDRD6, TENM2, THNSL2, THOC7, TIMM23, TJP2, TMEM154, TMEM80, TNFSF13, TNRC6B, TOR2A, TPM1, TRIM15, TRIM22, TRIM52, TRMT61B, TRNT1, TSHR, TSNAX, TTC13, TTC5, TTC7B, TTLL1, TUBE1, TXNDC11, UBAP1, UBE2A, UFM1, ULK2, UPF1, UQCC6, UQCRB, UROS, USH2A, VCL, VSTM5, WAC, WDR62, XKRX, XRCC4, YY1, ZBED11, ZBED3, ZC3H6, ZCCHC7, ZNF138, ZNF16, ZNF200, ZNF30, ZNF318, ZNF354C, ZNF408, ZNF502, ZNF527, ZNF596, ZNF655, ZNF689, ZNF724, ZNF791, ZNG1F, ZSCAN32
Column: jciinsight-9-168988-s061.xlsx-Sheet1-Gene_22

Genes (455): AARSD1, AASS, ABHD14A-ACY1, ABHD15, ABTB2, ACOT2, ACP6, ACTR3, ACVR2A, ADAM8, ADAMTS18, ADGRB1, ADGRL2, ADSL, ALPK1, ANGEL2, ANOS1, AOC3, AP5M1, APOBEC3D, ARFGEF2, ARHGEF3, ARHGEF37, ARHGEF38, ARL17A, ARL4D, ARL6IP1, ARRDC3, ASB9, ASCC1, ASPG, ATG16L2, ATP13A2, ATP5F1D, ATP6V1D, B4GALT1, BAIAP2L1, BANF1, BLTP1, BPHL, BRIP1, BTBD2, C19orf73, C1S, C1orf210, C21orf58, C4BPA, C6orf141, CA13, CALCOCO1, CALHM6, CAMKK1, CAPN6, CAPS, CASP5, CCDC144A, CCDC32, CCDC39, CCDC80, CCDC85A, CCHCR1, CCL15, CCR1, CD300A, CD300LF, CD58, CDC20, CDCA8, CENPP, CEP43, CGAS, CHAMP1, CHD1L, CHI3L2, CHRM3, CIAO1, CLCN3, CLEC4A, CLMB, CLPX, CLSTN1, CMIP, CNOT2, CNTD1, CNTF, CNTN4, CNTNAP3C, COL27A1, COL8A2, COMMD3, COMMD4, COQ2, COQ7, CPLANE1, CPSF7, CPXM1, CRACR2A, CRB2, CRB3, CRIPT, CSTF1, CTAGE15, CYB5R5, CYP3A7, DCST2, DCTN1, DCTPP1, DEFA5, DENND6B, DERA, DGKH, DHFR, DHRS1, DNAH8, DNAJC22, DPYSL3, DST, DUSP16, DUSP8, DYNC1LI2, ECHS1, EEF1AKMT3, EFCAB11, EFCAB5, EIF2S1, EIF2S3, EIF5B, ELP4, EMP2, ENOX2, ERCC5, ESRP1, EXTL2, F12, F8A1, FAM156B, FAM3C, FBXO45, FBXW2, FCN1, FER1L6, FKBP8, FOXD2, FREM1, FUNDC1, FXYD5, GAS7, GDI1, GFRA2, GGA1, GGA2, GLOD4, GLRX3, GPC1, GPR158, GPR22, GRAMD1C, GRHL3, GRIN2B, GRPEL2, H1-0, H3C3, HAX1, HECTD3, HERC1, HGF, HIBADH, HMGCS2, HNF1A, HNRNPA0, HNRNPA1, HNRNPH2, HPX, HS1BP3, HS6ST2, HSPA4L, HTRA3, ICE1, ICOS, IFT140, IFT57, IFT74, IGSF10, IHH, IKBKE, IL17RC, IL22RA1, ILK, ING3, INPP5A, JOSD1, KAT6B, KAZN, KCNJ3, KHDRBS2, KIAA1671, KIFBP, KLHDC4, KPTN, KRIT1, LACC1, LAMC3, LDB2, LGR4, LHX6, LONRF1, LRRC32, LRRC4, LRRC59, LYAR, LYSMD1, MAEA, MAL, MAP2K4, MAP3K5, MAPK8IP1, MBD6, MBOAT2, MDM4, MED31, MEF2D, MEPCE, MFGE8, MFSD11, MGAT3, MICU1, MID2, MINDY1, MKKS, MKRN2OS, MLEC, MOGS, MRFAP1L1, MRPL30, MRPL32, MRPL45, MRPL48, MRTFA, MT-ND1, MTHFD1, MTMR6, MYB, MYH14, MYO10, MZT2A, NANS, NCKAP5L, NCOA7, NECAB1, NFE2L1, NLGN3, NLK, NLRP12, NONO, NSUN2, NSUN5, NTN4, NUDCD1, NUP42, NXPE2, OPA3, OR51E1, ORC3, OSBPL1A, OSBPL8, P2RX6, P4HB, PACS1, PAOX, PARS2, PCBP1, PCGF2, PCOLCE, PCYT1A, PDE7B, PDF, PDP2, PECAM1, PFDN2, PHACTR2, PHAF1, PHLDA3, PIK3R4, PKDREJ, PLA2R1, POF1B, POFUT2, POLR2C, POLR2M, POLR3H, PPP2R3B, PRAP1, PRCD, PRDM6, PREX2, PRKD1, PRP4K, PRPSAP2, PSKH1, PSMA4, PSMA5, PTGDS, RAB12, RAB34, RABL3, RACGAP1, RAD51C, RASAL2, RBKS, RBM12B, RBM3, RBM45, RBP5, RBPJ, REC8, REEP2, RGS11, RLIG1, RNASE1, RNF103-CHMP3, RNF220, RNF44, RPL12, RPL36AL, RPP21, RPS6KA3, RSRP1, RTL1, RTTN, RUMY2, SAFB, SCNN1D, SCRN3, SEC14L5, SEC23B, SEMA6D, SEPTIN2, SERPINF1, SESN3, SETD1B, SFI1, SH3GL1, SHBG, SHE, SHPRH, SIRAL1, SKA2, SLC19A3, SLC25A22, SLC25A37, SLC25A42, SLC30A4, SLC35B1, SLC39A8, SLC49A4, SLC4A9, SLC5A6, SLC67A1, SLITRK5, SNRPB2, SON, SP4, SPAG8, SPATA6, SPI1, SPINK4, STAT5B, STK25, STK32B, STOML1, STS, STX19, STXBP6, STYX, SULT2B1, SVEP1, SYNDIG1, SYNJ2, SYNJ2BP, SYNPO2, TAB1, TATDN2, TBC1D3, TCEAL7, TCEANC2, TCF7L1, TDRKH, TEK, TEKTIP1, TEX10, TFF3, THADA, THTPA, TIAM1, TIMD4, TMED10, TMEM175, TMEM18, TMEM186, TMEM268, TMEM72, TNFRSF10C, TNS1, TOE1, TRAP1, TRMT1, TRMT13, TRPC5, TSPOAP1, TTC39B, TTF1, TWIST2, UBA6, UBAP1L, UBE3A, UQCR10, URI1, USF1, USP34, UTP20, VILL, VPS13D, VPS37A, VPS51, VRK2, WASHC2C, WDR17, XPC, YAF2, YIF1A, YIPF1, YME1L1, ZBTB43, ZDBF2, ZFTA, ZNF12, ZNF143, ZNF207, ZNF253, ZNF264, ZNF438, ZNF445, ZNF467, ZNF510, ZNF555, ZNF587, ZNF606, ZNF609, ZNF652, ZNF681, ZNF7, ZNF750, ZNF75A, ZNF764, ZXDC
Column: jciinsight-9-168988-s061.xlsx-Sheet1-Gene_23

Genes (449): ABHD17A, ABI3, ABITRAM, ABRAXAS1, ACOX2, ACTR5, ADGRD1, AGAP1, AGPAT4, AHNAK, AHNAK2, AIFM3, AIM2, AK5, ALDH1A1, ALG12, AP1M1, APOBEC1, AQP7, ARCN1, ARF1, ARHGAP19, ARHGAP22, ARHGAP27, ARHGEF19, ATE1, ATG12, ATL2, ATP6V0A2, ATPAF2, B3GNT7, B4GALNT1, BAALC, BBS12, BCCIP, BCL2L15, BCLAF3, BLCAP, BNIP2, BRAT1, BRD8, C11orf96, C4B, C5AR1, C5orf63, CA11, CABP4, CACYBP, CALR, CAMK4, CAPN11, CAPN15, CARD8, CAVIN2, CBLN1, CC2D2A, CCDC175, CCDC196, CCDC43, CCDC51, CCDC9, CCL13, CCL20, CCNI2, CCNQ, CCPG1, CD151, CD248, CD5, CDK1, CFD, CHAF1A, CHD7, CHRM4, CHST14, CKB, CKMT2, CLOCK, CLVS2, COPE, COPS5, CORO2A, CSNK1G3, CTSD, CYP46A1, CYTH4, DCDC2, DDAH2, DDX17, DENND2B, DGCR6L, DMAP1, DMXL2, DNAJC24, DOLPP1, DOT1L, DUSP22, DYRK2, EEF1AKMT2, EFHC1, ELAVL4, ELK4, EMC6, ENPEP, ENTPD1, ENTPD4, EPB41L3, EPG5, EPN2, EPS8L2, ERGIC2, ERICH5, ERO1A, ETV4, EXD2, EYA2, FAM114A2, FAM124A, FAM184A, FAP, FASN, FBXW5, FCGBP, FCRL2, FHIT, FKBPL, FOXQ1, G0S2, GAB1, GABBR1, GAK, GATM, GBP4, GDF15, GEMIN7, GID4, GIMAP4, GK5, GLG1, GLS, GNA13, GNS, GOLGB1, GPR55, GPRASP2, GPX2, GRIA1, GSTM1, H2AC16, H2AC20, H2BC10, H2BC26, HADHA, HBA2, HCFC1R1, HEATR6, HEMK2, HIF1A, HNRNPD, HOXA4, HPCA, HYKK, IAH1, ID3, IFI27L2, IKBKB, IL11RA, ILDR1, INSIG1, ISCA1, ITPRID2, JKAMP, JPT2, JTB, KARS1, KCNC1, KCNQ4, KCNS3, KDM4A, KDM5C, KHDC1, KIF15, KIF16B, KLF10, KLF6, KLHL6, KLK15, KMT2D, LRCH3, LRIG2, LRRC3, LRRC37B, LSMEM2, LYSMD4, MAP4K4, MARVELD3, MBTPS2, MED13L, MED15, MED27, MED30, MEMO1, MEN1, METTL24, MFSD1, MGST2, MIB1, MITF, MKKS, MLPH, MOCS1, MORN2, MPP1, MRC2, MRPL39, MRPS7, MS4A6A, MS4A8, MT-ATP8, MT-CO3, MT-ND4L, MTMR2, MTUS2, MX1, MYCBPAP, NADK, NAMPT, NARF, NATD1, NCAPG, NDUFS1, NDUFV1, NEURL3, NFIC, NFKB2, NFKBIL1, NFKBIZ, NME2, NOTCH2NLC, NPFFR1, NPHP3, NR4A1, NUDT1, NUDT16, NUP133, OLFM2, OMG, OR51E2, ORC6, PAIP2, PAPOLA, PARP11, PARP2, PARP4, PAXX, PBOV1, PCDHB16, PCDHGC4, PCK2, PDLIM4, PET117, PEX7, PHGDH, PHKA2, PHYHD1, PIP5K1B, PLEKHA2, PLEKHF1, PLP2, PNPLA6, POLR2K, PPM1B, PPP1R12A, PPP1R26, PPP2R1B, PRDX6, PRICKLE1, PRIM1, PRKRIP1, PROM1, PSMC2, PSMD8, PSPH, PTCHD4, PTER, PTGER4, PTH1R, PTP4A3, PTPRD, PTPRK, PYGL, R3HCC1, RAB33A, RAB5A, RAB5IF, RAI1, RAMP3, RAN, RARRES2, RASD2, RASSF3, RASSF5, RBBP4, RBM24, RBM7, RBX1, RCAN2, REEP3, REEP6, RELA, REP15, REXO5, RGL3, RILPL2, RIMBP2, RITA1, RNF128, RNF40, RPL10, RPL17-C18orf32, RPL23, RPL38, RPRD1A, RPS27A, RPS3A, RRAGB, SAFB2, SAP130, SARM1, SCAF1, SCAMP2, SCAMP3, SCHIP1, SCNN1G, SCYL2, SEC22A, SELPLG, SEMA4C, SEPHS2, SERPING1, SETD5, SETDB1, SGIP1, SHLD2, SIVA1, SLA, SLC18A2, SLC23A1, SLC35H1, SLC52A1, SLC6A14, SLCO4C1, SLU7, SMARCC1, SMIM10, SMIM14, SMIM2, SMIM44, SMOX, SNTB1, SPATA31H1, SPATS2L, SPDL1, SPDYE5, SPNS3, SRSF11, SSR2, ST6GALNAC3, STAMBP, STKLD1, STPG1, SUPT3H, SUZ12, SYT16, TADA3, TAS2R31, TCAF1, TCEA1, TCP1, TDRD5, TEAD2, TEDC2, TEX9, THAP12, THOC1, TIMP1, TIPE3, TKFC, TKT, TMED6, TMEM11, TMEM132A, TMEM144, TMEM150C, TMEM259, TMEM260, TMEM61, TMEM62, TMIGD1, TNFAIP1, TNFSF12, TNS3, TOR1AIP2, TPPP3, TRAPPC13, TRIB3, TRPT1, TTC1, TTC27, TTC38, TUSC2, TYMS, TYSND1, TZMP1, UBTF, UBXN4, UCHL1, UCK1, UGT1A9, UNC13B, VAPB, VPS37C, VTA1, WDR25, WDR48, WDR53, WIPF1, YIPF6, ZC3H3, ZDHHC18, ZNF133, ZNF141, ZNF182, ZNF189, ZNF219, ZNF362, ZNF397, ZNF420, ZNF462, ZNF512B, ZNF567, ZNF608, ZNF623, ZNF749, ZNF891, ZRSR2, ZSWIM4, ZSWIM8, ZXDA
Column: jciinsight-9-168988-s061.xlsx-Sheet1-Gene_24

Genes (447): ACAT1, ACCS, ACSL6, ADAM19, ADAMTSL1, ADAMTSL4, ADAT1, ADCK2, ADM5, ADPGK, AGR2, AKR7A2, ALDOB, ALG10B, ALKAL2, AMOT, AMZ2, ANKRD42, ANO6, AP2B1, ARG2, ARHGEF33, ARL2BP, ARPC3, ASB16, ATG4C, ATRIP, B3GALT5, B4GALNT4, BBOF1, BIN1, BMX, BRI3BP, BTC, C11orf86, C11orf98, C15orf62, C18orf21, C1D, C1QL3, C1RL, C4A, CABYR, CACNA1H, CAP2, CAPN1, CASP6, CASP7, CBLC, CCDC124, CCDC57, CCNE2, CCNF, CCNK, CD86, CDK2AP2, CDKL4, CDKN2C, CDRT4, CDYL2, CELF5, CEP162, CFAP298, CFAP65, CHCHD1, CHERP, CHRFAM7A, CHRNA1, CHST4, CHST7, CIAPIN1, CIITA, CKAP4, CLEC18A, CLEC5A, CLIC4, CNBP, CNN2, CNNM3, CNPPD1, CNTLN, COA7, COASY, COBLL1, COL11A1, COL8A1, COL9A3, COLEC11, COMMD2, COPZ1, CORO1C, CORO6, COX4I1, COXFA4, CPAP, CPM, CR2, CREB3L1, CRYBG3, CSGALNACT1, CSTA, CTH, CYFIP2, CYLD, CYP7B1, DARS2, DCAF8, DCP1A, DDO, DDX49, DDX51, DEDD2, DGCR8, DHX37, DIO3, DLEC1, DMC1, DMWD, DNAAF19, DPY30, DUSP28, DYNC2I1, DYNC2I2, DYNLT2, EED, EFCAB8, EFHD2, EIF5A2, EMC3, EP300, EPB41L4B, EPHA10, ERG28, ESCO2, ESS2, EVC2, EXOC2, EXOC6, EZH1, FAM107A, FAM174C, FBXL19, FBXW9, FDX1, FIBCD1, FKBP7, FLRT3, FNDC5, FZD6, GASK1B, GET1, GGA3, GGPS1, GLIS3, GPBAR1, GPR155, GPS2, GRK5, GSR, GTF2A1L, GTF2A2, GTF2I, H2BC11, H4C5, HAPLN3, HAUS7, HEATR4, HEATR5A, HNF1B, HNRNPU, HNRNPUL1, HOXB8, HSP90AB1, IER5, IFT20, IFT88, IL16, IL20RB, INIP, INPP5E, IQCE, ISOC2, ITGB2, JAM2, KCNJ11, KCNJ2, KCNK12, KCTD4, KDM1B, KIF20A, KIF3A, KIF4A, KIF5B, KLHL2, KLHL32, KLHL4, KNOP1, KPNA5, KRTCAP3, LCK, LDHA, LEFTY2, LIG1, LMO4, LOC728743, LRGUK, LRIF1, LURAP1L, LYRM9, MAGED1, MAL2, MAP10, MAP1A, MAPRE3, MARCHF5, MCMBP, MEGF10, METTL16, MGAT4A, MIA2, MIA3, MLXIPL, MPV17L, MRM2, MRPL38, MS4A4A, MSH3, MT-CO1, MT-CYB, MTA2, MTBP, MTCL1, MTPAP, MUC4, MYOT, NAGK, NAP1L4, NAV2, NBPF4, NDUFA13, NEBL, NECTIN4, NFAM1, NFATC2, NFYC, NHEJ1, NHSL3, NIF3L1, NIPAL3, NMD3, NME1-NME2, NOL6, NPAS2, NPRL2, NPRL3, NR2C2, NSMCE4A, NSUN3, NUCKS1, NUDT22, NUP88, OLFML2A, ORC2, PAK6, PAPOLG, PARD6B, PARM1, PCDHGA12, PCSK4, PDE1B, PDGFC, PDGFRA, PDZD8, PGPEP1, PHF3, PHF6, PIEZO1, PIKFYVE, PITPNA, PLAT, PLEKHJ1, PLEKHS1, PLPP1, PLXNA4, PNPT1, PODXL, POLDIP2, POLR1F, POLR2L, PPIH, PPP1R15A, PRELP, PRICKLE3, PRKAA1, PRKCD, PRKG2, PRKN, PRORP, PRPF38B, PRR12, PRRC1, PRXL2A, PSMD1, PSMD3, PSTPIP2, PTP4A2, PTPN18, PTPRN2, PTPRZ1, PVR, PXMP2, QTRT2, RAB13, RAB3GAP2, RAB3IL1, RASAL3, RASGRF1, RASGRP4, RASSF2, RB1CC1, RBBP8, RBM4, RBMS2, RBMX2, RDH10, RETREG2, RHBDL2, RIMS3, RNF217, RNF25, RNGTT, RP9, RPL36, RPP14, RPRD2, RPS29, RPS6KL1, RPTOR, RRM2B, RWDD2B, SATB1, SCG3, SCP2, SDSL, SEC24A, SERPINA6, SERPINB5, SERPIND1, SGF29, SHISA2, SIGLEC1, SKA3, SLAMF7, SLAMF8, SLC17A4, SLC35G2, SLC38A6, SMG6, SMIM7, SOCS5, SOCS7, SP110, SPDYE1, SPOPL, SRFBP1, SRSF1, SSRP1, STAU2, STRADA, SUDS3, SULT1A3, SUPT20H, SUSD6, SWI5, SYT5, TAS2R43, TBC1D8B, TBCA, TFAP2C, TFCP2, TGFBR1, TINAG, TLK1, TM4SF1, TMBIM4, TMEM100, TMEM255B, TMEM273, TNFRSF11B, TOPORS, TPGS1, TPH1, TRIM27, TRIM36, TRIM62, TRIM68, TRIM9, TRMT6, TRMT61A, TTLL12, TTLL2, UBAP2, UBB, UBE2T, UBQLN2, UBQLN4, UBXN6, UGDH, URGCP-MRPS24, VASN, VCPIP1, WBP2NL, WDFY2, WDFY4, WDPCP, WDR43, WFDC2, XNDC1N, YAE1, YEATS4, YPEL5, ZBTB20, ZBTB24, ZBTB7A, ZCCHC9, ZDHHC1, ZFHX4, ZFP2, ZFP82, ZMYM5, ZNF160, ZNF250, ZNF287, ZNF326, ZNF331, ZNF354B, ZNF396, ZNF417, ZNF582, ZNF69, ZNF763, ZNF814, ZNF823, ZNF92, ZNRF3, ZSCAN30, ZZZ3
Column: jciinsight-9-168988-s061.xlsx-Sheet1-Gene_25

Genes (448): AARS2, ABCA5, ACAA2, ACADS, ACOT1, ACTN1, ADAMTSL5, ADARB1, ADD3, ADTRP, AGPAT2, AGPS, AIF1, AIRE, ALDH1L2, ALG9, ALX4, AMPD1, ANAPC11, ANKMY2, ANKRD12, ANKRD20A1, ANKRD40CL, AP5S1, ARAF, ARL4A, ARPC2, ART3, ASAH2B, ASB14, ASB2, ASB3, ASPRV1, ASS1, ATAD3B, ATG9B, ATP2B1, ATP6V0E2, ATP6V1E1, ATP6V1F, ATR, AVPR1A, AVPR1B, B3GNT3, BCAN, BCL2L2, BCL6, BICD2, BICRA, BIVM-ERCC5, BLVRB, BRPF3, C1QTNF1, C1QTNF5, C1QTNF6, C1orf52, CACNB3, CALCOCO2, CAPZA1, CCDC110, CCDC112, CCDC22, CCDC78, CCNT2, CCR5, CD52, CDC25A, CDH7, CDK4, CDKL3, CENPE, CEP250, CFB, CHAF1B, CHCHD6, CHST11, CHST15, CISH, CLCF1, CLMN, CNGA3, COG5, COL25A1, COMMD6, COX6B2, COX6C, CRIM1, CRLS1, CSRNP3, CTNND1, CUL3, CUX1, CYBC1, DAPK3, DAPP1, DAZAP2, DCTN4, DDB2, DDX50, DGKZ, DHPS, DHRS11, DIS3L, DISC1, DLL1, DNAJC2, DOHH, DPT, DPY19L2, ECE1, EEF1A1, EFNB1, EFR3B, EIF4E, EIF5A, ELOA, EML4, EML6, EMP3, EMX1, EPB41, ERBB3, ERCC1, EREG, ETFDH, ETNK1, EXOC3L4, FAM110C, FAM76A, FAM91A1, FANCD2, FANCL, FASLG, FBXL18, FBXO8, FCHSD2, FGF7, FHAD1, FOXRED1, FUCA1, FUCA2, FZD1, FZD10, GABARAP, GABPB1, GEN1, GFM2, GLRX, GNAS, GOLM1, GPR37L1, GRIA3, GRWD1, GUCA2B, GUF1, H3C8, HADHB, HAPSTR1, HAUS5, HDAC8, HDAC9, HELQ, HEXB, HLA-DQB2, HLA-DRB1, HMBS, HMGCS1, HNF4A, HNF4G, HNRNPDL, HOXB9, HRNR, HSD17B1, HSD17B11, HSH2D, HSPBAP1, HTD2, HYAL3, HYOU1, IDH1, IL18RAP, IMPA2, INPP5J, INPPL1, IQSEC2, ISYNA1, ITGAM, JARID2, KATNBL1, KCNIP2, KCTD17, KDM4B, KEAP1, KLF3, KLHDC7B, KREMEN1, L3MBTL4, LAMC2, LARP4B, LCA5L, LFNG, LGALS3, LGALS4, LHFPL3, LHFPL5, LHX4, LIG3, LOC122526780, LPCAT3, LPCAT4, LRP12, LRRC24, LRRC57, LRSAM1, LRWD1, LTN1, MAGOHB, MAMDC2, MAN2A2, MANF, MAST4, MAT2A, MCM5, MED9, MEFV, MESD, MIEF2, MIF, MKRN2, MNDA, MON1B, MPDZ, MRPS34, MSANTD3-TMEFF1, MTARC1, MTMR7, MTMR9, MTO1, MXD3, MYCN, MYH3, MYL5, MYO1H, MYO9B, NAF1, NAPSA, NCOA3, NDE1, NDRG2, NFAT5, NKD1, NLGN4Y, NLRC3, NLRP1, NME9, NPIPB3, NR2F2, NSDHL, NTRK1, NUDT16L1, NUDT6, NUFIP1, NYNRIN, OR2A4, PALLD, PCDHGB5, PCLO, PCMTD1, PEG10, PELI2, PFDN5, PFKP, PIGC, PIGG, PIGN, PIGV, PIWIL2, PKD1L1, PKIG, PLB1, PNCK, PNKP, POC1B-GALNT4, POLR2J3, POMZP3, PPAT, PPM1F, PPP1R13L, PPP1R14B, PPP1R3E, PPP2R5E, PPP3R1, PPP6R1, PPWD1, PRAG1, PRDM4, PRMT1, PROX2, PRUNE2, PTPRF, PTX3, PXMP4, PXYLP1, PZP, QDPR, RAB37, RAD23B, RALGAPB, RAMP1, RANBP1, RANBP3, RANBP6, RARB, RARS2, RASSF1, RBM15, RBM34, RCE1, RFC4, RHOXF2, RLF, RMND5A, RNASE10, RNASET2, RNF122, RNF207, RNF24, RNF5, RPL19, RPLP0, RRAD, RTKN, S1PR3, SAMD1, SAP18, SAYSD1, SCAMP4, SCN4B, SDC3, SDE2, SEC16B, SEMA3A, SERAC1, SERHL2, SETDB2, SFN, SKI, SLC1A2, SLC1A4, SLC25A10, SLC25A11, SLC31A2, SLC36A1, SLC37A4, SLC5A1, SLC71A2, SLC7A7, SLC9C1, SLITRK4, SMARCA5, SMARCAD1, SMPD4, SMTN, SNRPN, SNTG2, SNX3, SOCS1, SORCS2, SOX9, SPON1, SPRN, SPRYD3, SRF, SRGAP2, SRP54, STARD13, STBD1, SUCLG2, SUGP2, SUMO4, SYCE1L, SZRD1, TACC3, TADA2B, TAL1, TARS2, TAS2R13, TBC1D8, TBC1D9, TBKBP1, TCN1, TEAD1, TFG, TGFBI, THAP6, THBS4, TIE1, TJP3, TMBIM6, TMC5, TMEM132B, TMEM170A, TMEM203, TMEM214, TMEM54, TMEM63B, TNFAIP8, TNR, TP53BP2, TP53I11, TRIM66, TSPAN8, TSPYL1, TTC39A, TTLL3, UACA, UBE2D4, UBE2E2, UBE2W, UBE3D, UFSP1, UGGT2, ULK3, USP11, VPS8, VSTM4, WBP1L, WDR27, WDR76, XPO7, YBX2, YTHDF1, ZDHHC6, ZGRF1, ZKSCAN1, ZMAT2, ZNF124, ZNF217, ZNF292, ZNF385A, ZNF441, ZNF493, ZNF521, ZNF595, ZNF706, ZNF816, ZNF837, ZSCAN23
Column: jciinsight-9-168988-s061.xlsx-Sheet1-Gene_26

Paper: PMC10967393 (part 4 of 5)
